Source: Rummagene, which extracts columns of genes from supplementary tables. Genes are given as human symbols even where the study used another organism, and not in the table's order.

Genes (35): AKT1 NIPA1 PACS2 BRF1 TUBGCP5 NDN CRIP2 ZFYVE21 SIVA1 CDCA4 INF2 MARK3 XRCC3 NIPA2 TNFAIP2 CLBA1 BTBD6 KLC1 ADSS1 CYFIP1 CEP170B TMEM121 CRIP1 TRMT61A PPP1R13B BAG5 ATP5MJ CKB MTA1 COA8 TEDC1 NUDT14 EIF5 AHNAK2 ZBTB42
Column: peerj-12-17616-s013.pdf-246-LBHD2

Genes (27): APBA2 GREM1 PGBD4 CHRM5 KLF13 GABRB3 KATNBL1 EMC4 ACTC1 GOLGA8B NOP10 LPCAT4 MTMR10 TJP1 FAN1 HERC2 UBE3A AVEN OCA2 SNURF FMN1 NSMCE3 GABRA5 EMC7 SCG5 SLC12A6 ATP10A
Column: peerj-12-17616-s013.pdf-247-SNRPN

Genes (36): DPH6 CHAC1 FSIP1 CHP1 INO80 PLCB2 VPS18 THBS1 IVD INAFM2 DISP2 BAHD1 BUB1B CDIN1 SPINT1 BMF CCDC9B GCHFR SPRED1 TSLIG3B DNAJC17 CHST14 RMDN3 CCDC32 ZNF770 RASGRP1 KNL1 RPUSD2 KNSTRN EIF2AK4 SRP14 OIP5 MEIS2 ZFYVE19 RAD51 GPR176
Column: peerj-12-17616-s013.pdf-248-AQR

Genes (40): SNAP23 TMEM62 HYPK SERF2 STARD9 ZSCAN29 TMEM87A GANC NDUFAF1 VPS39 ITPKA UBR1 CCNDBP1 RPAP1 MAP1A CDAN1 MGA PDIA3 FRMD5 LRRC57 TUBGCP4 TP53BP1 TYRO3 MAPDA LCMT2 TTBK2 PPIP5K1 RTF1 GOLM2 EHD4 CATSPER2 CAPN3 HAUS2 MAPKBP1 CTDSPL2 SPTBN5 STRC ZNF106 MFAP1 WDR76
Column: peerj-12-17616-s013.pdf-249-NUSAP1

Genes (37): TMOD2 B2M SHF DTWD1 SORD EID1 EIF3J SEMA6D BLOC1S6 ATP8B4 TRPM7 AP4E1 GALK2 SLC30A4 DUT USP8 FBN1 AFG2B SPPL2A GABPB1 FGF7 MAPK6 SHC4 MYEF2 DUOX1 SQOR LYSMD2 COXFA4L3 TMOD3 COPS2 SPG11 SECISBP2 DMXL2 CEP152 FAM227B LEO1 TRIM69
Column: peerj-12-17616-s013.pdf-250-EIF3J-DT

Genes (39): ATOSA NEDD4 PIGBOS1 RAB27A ICE2 GTF2A2 LIPC BCL2L10 GNB5 PIGB RSL24D1 CGNL1 ARPP19 GCOM1 PIERCE2 BNIP2 PRTG ADAM10 RFX7 PYGO1 MYO5A VPS13C RNF111 MYZAP POLR2M ANXA2 MNS1 C2CD4A SLTM TEX9 TCF12 CCPG1 DNAAF4 ZNF280D CCNB2 TLN2 RORA MYO1E MINDY2
Column: peerj-12-17616-s013.pdf-251-AC023906

Genes (34): SPG21 RAB8B DPP8 TRIP4 UBAP1L RBPMS2 CIAO2A PARP16 DIS3L RPS27L TPM1 PCLAF CILP HACD3 SNX1 OAZ2 SLC24A1 CA12 PIF1 CSNK1G1 HERC1 PPIB LACTB RAB11A ZNF609 MTFMT IGDCC4 INTS14 APH1B CLPX PLEKHO2 USP3 PDCD7 FBXL22
Column: peerj-12-17616-s013.pdf-252-AC103740

Genes (35): FEM1B MAP2K1 LRRC49 PAQR5 TLE3 IQCH SMAD3 PKM SNAPC5 SENP8 RPLP1 CLN6 MAP2K5 CORO2B THAP10 GLCE ANP32A LARP6 SKOR1 RPL4 PIAS1 ZWILCH UACA KIF23 AAGAB MYO9A LCTL THSD4 C15orf61 PARP6 NR2E3 ITGA11 ARIH1 SMAD6 HEXA
Column: peerj-12-17616-s013.pdf-253-TIPIN

Genes (38): PRMT2IP ADPGK CSK IMP3 NPTN COX5A SCAMP5 MPI ULK3 CCDC33 PTPN9 BBS4 UBL7 SEMA7A CLK3 CSPG4 NEIL1 PPCDC NEO1 MAN2C1 SNX33 STOML1 FAM219B EDC3 SNUPN ISLR ARID3B LOXL1 CYP11A1 CD276 RPP25 STRA6 SIN3A PML CYP1A2 ISLR2 SCAMP2 COMMD4
Column: peerj-12-17616-s013.pdf-254-AC100827

Genes (35): FAH HYKK MORF4L1 MESD DNAJA4 TMED3 IL16 ETFA IDH3A IREB2 PSMA4 MINAR1 ZFAND6 CTSH MEX3B RCN2 CEMIP MTHFS BCL2A1 ADAMTS7 STARD5 CIB2 PSTPIP1 HMG20A TSPAN3 UBE2Q2 SKIC8 TLNRD1 CHRNA5 FBXO22 ABHD17C SCAPER PEAK1 ARNT2 TBC1D2B
Column: peerj-12-17616-s013.pdf-255-AC105020

Genes (33): SLC28A1 ZSCAN2 TM6SF1 NMB KLHL25 ZNF592 RPS17 ALPK3 PDE8A HDGFL3 MFGE8 BNC1 MRPL46 BTBD1 C15orf40 ISG20 AKAP13 AEN HAPLN3 RAMAC FANCI SEC11A ABHD2 SH3GL3 WHAMM NTRK3 POLG MRPS11 ACAN AP3B2 CPEB1 DET1 WDR73
Column: peerj-12-17616-s013.pdf-256-EFL1

Genes (34): ZNF710 FES ARRDC4 ZNF774 PRC1 CRTC3 PEX11A RCCD1 TTC23 CHD2 VPS33B MESP2 SEMA4B ANPEP HDDC3 IQGAP1 IGF1R KIF7 MAN2A2 SYNM AP3S2 LRRC28 NGRN CIB1 BLM ARPIN NR2F2 UNC45A GDPGP1 SLCO3A1 IDH2 MESP1 FURIN MCTP2
Column: peerj-12-17616-s013.pdf-257-TICRR

Genes (36): LYSMD4 METTL26 SELENOS PDIA2 POLR3K SNRPA1 FAM234A WFIKKN1 SNRNP25 LUC7L NME4 PIGQ TARS3 MRPL28 MCRIP2 ALDH1A3 RHBDL1 CHSY1 AXIN1 DECR2 ARHGDIG PCSK6 RHBDF1 MPG RHOT2 NPRL3 TM2D3 PGAP6 LRRK1 CAPN15 RAB40C WDR90 LINS1 ASB7 HBQ1 RGS11
Column: peerj-12-17616-s013.pdf-258-MEF2A

Genes (38): TBL3 UNKL UQCC4 MAPK8IP3 NDUFB10 HAGH CIAO3 TELO2 CRAMP1 GNPTG NUBP2 CCDC154 UBE2I LMF1 HAGHL FBXL16 WDR24 JMJD8 NME3 ANTKMT CACNA1H CLCN7 CCDC78 EME2 FAHD1 RPUSD1 METRN MRPS34 TMEM204 JPT2 MSRB1 MEIOB TSR3 RPS2 CHTF18 RNF151 SPSB3 IFT140
Column: peerj-12-17616-s013.pdf-259-STUB1

Genes (33): SYNGR3 NPW PAQR4 ECI1 PGP PDPK1 KCTD5 AMDHD2 CCNF NTHL1 ZG16B PKMYT1 TSC2 BRICD5 TBC1D24 TEDC2 RNPS1 NHERF2 PRSS22 ABCA3 FLYWCH1 MLST8 E4F1 TRAF7 RAB26 FLYWCH2 PKD1 ELOB BICDL2 THOC6 ZNF598 HCFC1R1 SRRM2
Column: peerj-12-17616-s013.pdf-260-GFER

Genes (35): IFT38 NMRAL1 GLIS2 ZNF205 SLX4 ZNF75A ADCY9 PAM16 DNAAF8 IL32 DNAJA3 NAGPA CORO7 DNASE1 TIGD7 NAA60 ZNF200 ZNF263 HMOX2 TRAP1 ROGDI ZNF174 UBALD1 CREBBP MGRN1 CDIP1 VASN TFAP4 ZSCAN32 ZNF500 ZNF213 ZNF597 ANKS3 UBN1 GLYR1
Column: peerj-12-17616-s013.pdf-261-MP25-AS

Genes (33): SNN NOMO1 MRTFB PDXDC1 LITAF ZC3H7A CARHSP1 SOCS1 BFAR CLEC16A RMI2 USP7 ATF7IP2 NTAN1 CPPED1 SNX29 HAPSTR1 ABAT NPIPB2 NUBP1 RSL1D1 TXNDC11 EEF2KMT METTL22 NPIPA3 DEXI TMEM186 GSPT1 EMP2 NPIPA1 PARN PMM2 ERCC4
Column: peerj-12-17616-s013.pdf-262-ALG1

Genes (36): MOSMO KNOP1 CCP110 MARF1 XYLT1 SDR42E2 LYRM1 ARL6IP1 REXO5 DCUN1D3 NPIPA5 IQCK UQCRC2 TMC7 NOMO3 METTL9 EEF2K CDR2 GPRC5B ERI2 LDAF1 MYH11 CEP20 NOMO2 RPS15A ABCC1 NPIPB4 NDE1 POLR3E ITPRIPL2 SMG1 ABCC6 COQ7 BMERB1 VPS35L GDE1
Column: peerj-12-17616-s013.pdf-263-RRN3

Genes (34): SULT1A1 PALB2 NSMCE1 SH2B1 KATNIP XPO6 UBFD1 LCMT1 DCTN5 SGF29 NUPR1 RABEP2 TNRC6A EARS2 IL21R TUFM LAT COG7 ZKSCAN2 SLC5A11 ERN2 USP31 ATP2A1 ATXN2L NDUFAB1 GGA2 SPNS1 RBBP6 APOBR NFATC2IP GTF3C1 IL4R EIF3C PLK1
Column: peerj-12-17616-s013.pdf-264-NPIPB5

Genes (39): MAPK3 SULT1A3 ZNF771 TBC1D10B MYL11 QPRT BOLA2B BOLA2 TBX6 PRR14 ZNF768 DCTPP1 MAZ MVP SPN CD2BP2 PRRT2 CORO1A YPEL3 ZNF747 KCTD13 GDPD3 SEZ6L2 HIRIP3 ZNF48 CDIPT TAOK2 ZNF688 ASPHD1 ZNF689 ZNF785 PPP4C ALDOA SEPTIN1 SEPHS2 ZNF764 INO80E KIF22 TMEM219
Column: peerj-12-17616-s013.pdf-265-AC009093

Genes (35): VKORC1 FBXL19 PYCARD BCKDK PRSS53 PRSS36 TGFB1I1 CTF1 STX1B ORC6 FUS PHKG2 VPS35 KAT8 ITGAX ZNF629 TRIM72 STX4 SRCAP KRABD5 ORAI3 PRSS8 RUSF1 ZNF267 HDIP1 CFAP119 ZNF843 ZNF668 SETD1A ARMC5 BCL7C HSD3B7 ZNF646 SHCBP1 RNF40
Column: peerj-12-17616-s013.pdf-266-FBRS

Genes (36): IRX5 NUDT21 TENT4B ITFG1 MT1X ADCY7 LONP2 FTO IRX3 PHKB MT1M OGFOD1 MT2A RPGRIP1L AMFR CYLD SIAH1 HEATR3 N4BP1 MT1A LPCAT2 CHD9 MMP2 MT1G DNAJA2 CNEP1R1 RBL2 BRD7 MT1F CAPNS2 BBS2 NETO2 MT3 MT1E AKTIP ZNF423
Column: peerj-12-17616-s013.pdf-267-GPT2

Genes (37): ADGRG1 CFAP263 CMTM4 KATNB1 CKLF CPNE2 MMP15 CIAPIN1 NDRG4 TK2 HERPUD1 RSPRY1 PSME3IP1 CFAP20 CSNK2A2 SLC38A7 CMTM3 NAE1 CETP NLRC5 GOT2 ARL2BP ZNF319 RRAD CDH5 CNOT1 DYNC1LI2 CDH11 DOK4 CDH8 POLR2C SETD6 USB1 KIFC3 GINS3 COQ9 PDP2
Column: peerj-12-17616-s013.pdf-268-NUP93

Genes (37): NRN1L THAP11 HSF4 ELMO3 NOL3 E2F4 ZDHHC1 LCAT PSKH1 EDC4 PARD6A FBXL8 SLC9A5 RANBP10 CTCF B3GNT9 PHAF1 ACD CBFB MATCAP2 ENKD1 PLEKHG4 GFOD2 CENPT FHOD1 CES2 CARMIL2 DUS2 RIPOR1 CES4A TRADD SLC12A4 NUTF2 ATP6V0D1 PSMB10 TMEM208 C16orf86
Column: peerj-12-17616-s013.pdf-269-FAM96B

Genes (39): AP1G1 ZFP90 VAC14 IST1 AARS1 NIP7 UTP4 FCSK NFAT5 ZNF23 SLC7A6OS CMTR2 VPS4A TANGO6 EXOSC6 SLC7A6 PRMT7 TERF2 ST3GAL2 ATXN1L DHODH DDX19B WWP2 NQO1 DDX19A NOB1 PHLPP2 CYB5B PLA2G15 NFATC3 SF3B3 PDPR HAS3 MTSS2 SNTB2 ZNF821 CHTF8 COG8 COG4
Column: peerj-12-17616-s013.pdf-270-DDX28

Genes (33): CMC2 DHX38 MAF ZFHX3 PMFBP1 NUDT7 GLG1 HP GCSH MLKL BCAR1 ADAT1 CENPN CMIP KARS1 RFWD3 ZNRF1 CFDP1 VAT1L NPIPB15 PSMD7 CDYL2 TMEM231 WDR59 CHST6 SYCE1L TERF2IP MON1B ATMIN GAN WWOX LDHD ZFP1
Column: peerj-12-17616-s013.pdf-271-TXNL4B

Genes (30): KLHL36 FOXF1 MTHFSD FOXL1 ZCCHC14 OSGIN1 TAF1C ATP2C2 COTL1 USP10 GINS2 MBTPS1 HSDL1 KIAA0513 C16orf95 MEAK7 EMC8 CDH13 ZDHHC7 NECAB2 IRF8 CRISPLD2 GSE1 HSBP1 CLMB FBXO31 MLYCD FOXC2 COX4I1 WFDC1
Column: peerj-12-17616-s013.pdf-272-PLCG2

Genes (31): DPEP1 VPS9D1 RPL13 ACSF3 CA5A SLC7A5 ZNF469 APRT CTU2 ZNF778 CDT1 ZC3H18 MVD SLC22A31 ZFPM1 RNF166 CYBA ANKRD11 GALNS CPNE7 SNAI3 SPATA2L SPATA33 CHMP1A SPG7 PIEZO1 ZNF276 TRAPPC2 CDK10 BANP CDH15
Column: peerj-12-17616-s013.pdf-273-KLHDC4

Genes (32): SMYD4 ABR WDR81 TIMM22 PITPNA YWHAE RPA1 CRK NXN TLCD2 GLOD4 SERPINF1 DBNDD1 RPH3AL DEF8 MRM3 TCF25 TLCD3A RILP MYO1C GEMIN4 SLC43A2 RFLNB SPIRE2 VPS53 DRC4 MC1R TUBB3 LIAT1 PRPF8 INPP5K HIC1
Column: peerj-12-17616-s013.pdf-274-FANCA

Genes (39): RNF167 VMO1 SHPK MNT PLD2 CXCL16 UBE2G1 TRPV1 PSMB6 SPAG7 EMC6 MED11 TAX1BP3 SGSM2 CYB5D2 P2RX5 TSR1 SRR SLC25A11 ITGAE CLUH MYBBP1A MINK1 ENO3 CAMKK1 CHRNE PELP1 OR3A3 ATP2A3 C17orf107 ARRB2 HASPIN METTL16 CTNS ZZEF1 ANKFY1 P2RX1 PFN1 NCBP3
Column: peerj-12-17616-s013.pdf-275-SMG6

Genes (40): SCIMP TMEM102 NUP88 KCTD11 GPS2 TXNDC17 NLGN2 ACADVL MED31 INCA1 C1QBP RPAIN MIS12 PHF23 NEURL4 DVL2 DLG4 GABARAP C17orf100 ASGR1 ELP5 RNASEK RABEP1 FGF11 ZNF594 USP6 ALOX12 XAF1 TMEM256 CTDNEP1 ZNF232 ACAP1 NLRP1 BACC1 DHX33 KIF1C DERL2 EIF5A KIAA0753 PIMREG
Column: peerj-12-17616-s013.pdf-276-CAMTA2

Genes (39): TNFSF12 HES7 TMEM88 SAT2 PFAS AURKB PER1 KRABD2 RANGRF EIF4A1 SLC25A35 CYB5D1 EFNB3 TRAPPC1 FXR2 CTC1 CNTROB TMEM107 CD68 POLR2A CHD3 SHBG SENP3 STX8 MPDU1 NDEL1 TP53 NAA38 CFAP52 BORCS6 KCNAB3 VAMP2 RNF227 KDM6B WRAP53 ZBTB4 RPL26 MYH10 SOX15
Column: peerj-12-17616-s013.pdf-277-CHRNB1

Genes (28): LRRC75A TVP23C ZNF286A ZNF287 GAS7 ADORA2B TRIM16 UBB PIGL HS3ST3B1 ELAC2 ADPRM TTC19 CENPV PLD6 MYOCD TRPV2 NCOR1 HS3ST3A1 PMP22 ZSWIM7 ZNF624 TMEM220 MAP2K4 MPRIP ZNF18 COX10 SCO1
Column: peerj-12-17616-s013.pdf-278-GLP2R

Genes (35): ALKBH5 USP22 MFAP4 EPN2 ULK2 SHMT1 B9D1 TVP23B DRG2 TOM1L2 COPS3 TOP3A PEMT MAPK7 RASD1 ATPAF2 PRPSAP2 FLII LLGL1 MED9 DHRS7B RAI1 NT5M SACK1G MIEF2 AKAP10 SREBF1 SMCR8 GID4 TMEM11 DRC3 ALDH3A2 SPECC1 FBXW10 SLC47A1
Column: peerj-12-17616-s013.pdf-279-FLCN

Genes (37): TLCD1 WSB1 PHF12 RSKR FAM222B FLOT2 POLDIP2 KCNJ12 MAP2K3 SPAG5 TMEM97 ALDOC TRAF4 TAOK1 SDF2 NEK8 DHRS13 NLK NUFIP2 IFT20 VTN BLTP2 SARM1 LGALS9 ERAL1 KSR1 SUPT6H RPL23A TNFAIP1 MYO18A UNC119 PIGS VMA12 SLC46A1 RAB34 PROCA1 LYRM9
Column: peerj-12-17616-s013.pdf-280-NATD1

Genes (32): TMEM98 EVI2A CCL2 C17orf75 ATAD5 LRRC37B CCL8 NSRP1 CCT6B CDK5R1 NF1 CPD CCL7 PSMD11 COPRS CRLF3 EFCAB5 EVI2B GIT1 TP53I13 BLMH GOSR1 UTP6 ZNF207 CORO6 SUZ12 RNF135 MYO1D ADAP2 TEFM SSH2 RHOT1
Column: peerj-12-17616-s013.pdf-281-ABHD15

Genes (35): MRM1 CISD3 PIGW DHRS11 SYNRG CCL5 MMP28 RDM1 TAF15 AP2B1 GGNBP2 NLE1 RASL10B PEX12 RAD51D CCL4 PCGF2 CCL3 DDX52 MYO19 MRPL45 ZNHIT3 TADA2A EPOP SLFN12 LIG3 AATF ACACA RFFL SLFN11 DUSP14 MLLT6 CCL4L2 SLFN5 SOCS7
Column: peerj-12-17616-s013.pdf-282-ZNF830

Genes (36): GSDMB MED1 GRB7 NR1D1 PSMB3 RPL23 PNMT LASP1 NEUROD1 TOP2A WIPF2 IGFBP4 PSMD3 SMARCE1 CWC25 MED24 ORMDL3 CDK12 ERBB2 LASP1NB KRT10 PGAP3 RPL19 CACNB1 CSF3 RARA GSDMA THRA MSL1 CDC6 KRTAP1-5 FBXL20 MIEN1 PIP4K2B CASC3 STARD3
Column: peerj-12-17616-s013.pdf-283-AC006449

Genes (39): KRT13 NT5C3B CCR10 EIF1 STAT5B KRT19 KLHL10 CAVIN1 RETREG3 COASY CNP KRTAP2-3 ACLY P3H4 NAGLU MLX KLHL11 TUBG1 ATP6V0A1 KAT2A FKBP10 JUP KRT15 KRT33B TUBG2 STAT5A KRT34 HSD17B1 CNTNAP1 GHDC PSMC3IP DHX58 RAB5C DNAJC7 NKIRAS2 KRT17 STAT3 PLEKHH3 KRTAP2-2
Column: peerj-12-17616-s013.pdf-284-KRTAP1-1

Genes (36): DUSP3 RAMP2 GRN ETV4 ATXN7L3 RUNDC1 PSME3 ARL4D VAT1 BECN1 DHX8 TMUB2 AOC3 CNTD1 WNK4 GPATCH8 LSM12 IFI35 RND2 RPL27 HROB COA3 TMEM101 NBR1 BRCA1 AARSD1 MPP3 HDAC5 UBTF FAM171A2 SLC4A1 SLC25A39 G6PC3 PTGES3L VPS25 MPP2
Column: peerj-12-17616-s013.pdf-285-EZH1

Genes (33): HEXIM2 LRRC37A2 NPEPPS WNT3 EFCAB13 NMT1 ARL17B PLEKHM1 GJC1 KANSL1 HEXIM1 TBKBP1 LRRC37A MAPT ADAM11 EFTUD2 KIF18B NSF MAP3K14 CCDC43 CDC27 ARL17A MEIOC OSBPL7 DCAKD DBF4B ACBD4 KPNB1 GOSR2 ITGB3 PLCD3 FMNL1 MYL4
Column: peerj-12-17616-s013.pdf-286-FZD2

Genes (33): SPOP NXPH3 HOXB9 CBX1 GIP ATP5MC1 HOXB5 ITGA3 PNPO FAM117A NFE2L1 UBE2Z PPP1R9B HOXB3 HOXB2 SNF8 PDK2 HOXB6 HOXB7 COPZ2 SLC35B1 HOXB13 IGF2BP1 ZNF652 SNX11 SAMD14 SCRN2 SP2 TTLL6 PHB1 HOXB4 ABI3 KAT7
Column: peerj-12-17616-s013.pdf-287-MRPL10

Genes (36): C17orf67 MMD MSI2 COX11 TRIM25 ANKRD40 STXBP4 CUEDC1 SCPEP1 MRPL27 SPATA20 XYLT2 LUC7L3 MRPS23 MYCBPAP MBTD1 COIL TMEM100 DGKE PCTP TMEM92 SPAG9 ABCC3 RSAD1 ACSF2 TOB1 LRRC59 NOG COL1A1 UTP18 NME2 WFIKKN2 EME1 NME1 AKAP1 TOM1L1
Column: peerj-12-17616-s013.pdf-288-SGCA

Genes (34): RPS6KB1 METTL2A TUBD1 SRSF1 BCAS3 DYNLL2 PPM1D MKS1 VMP1 RNFT1 SEPTIN4 PPM1E PTRH2 NACA2 SMG8 DHX40 CLTC MRC2 INTS2 BRIP1 RAD51C YPEL2 HEATR6 SKA2 MED13 SUPT4H1 TLK2 TBX2 PRR11 MTMR4 TRIM37 GDPD1 APPBP2 USP32
Column: peerj-12-17616-s013.pdf-289-VEZF1

Genes (38): BPTF DCAF7 POLG2 PITPNC1 LIMD2 TEX2 ERN1 CEP95 CEP112 CYB561 WIPI1 MAP3K3 PECAM1 AMZ2 KPNA2 MILR1 ARSG DDX5 PRKAR1A PRKCA C17orf58 SMURF2 RGS9 GNA13 HELZ TACO1 DDX42 SLC16A6 LRRC37A3 STRADA SMARCD2 FAM20A PSMC5 NOL11 FTSJ3 ABCA8 CCDC47 PSMD12
Column: peerj-12-17616-s013.pdf-290-TANC2

Genes (41): CDR2L HID1 ABCA5 MTNAP1 ARMC7 NHERF1 MIF4GD SLC16A5 SUMO2 CD300E RPL38 NT5C SLC25A19 VCF1 GGA3 NUP85 LLGL2 CASKIN2 ATP5PD SOX9 MRPS7 SDK2 FDXR KCTD2 COG1 MAP2K6 GRB2 NAT9 JPT1 CDC42EP4 SLC39A11 GPRC5C TTYH2 TSEN54 ABCA10 TMEM94 MRPL58 KCNJ2 ABCA6 SLC38A12 RECQL5
Column: peerj-12-17616-s013.pdf-291-ABCA9

Genes (38): PRPSAP1 CYGB GALK1 TEN1 UNC13D TNRC6C TRIM65 SRSF2 TMC6 SYNGR2 RHBDF2 EXOC7 UNK QRICH2 SEPTIN9 TRIM47 METTL23 MFSD11 CDK3 JMJD6 BIRC5 SAP30BP SOCS3 ERLN SRP68 AFMID PRCD SPHK1 WBP2 ACOX1 MXRA7 H3-3B IL40 FBF1 UBALD2 TK1 UBE2O SEC14L1
Column: peerj-12-17616-s013.pdf-292-SMIM5

Genes (34): SLC26A11 RBFOX3 BAHCC1 GAA CANT1 RPTOR ENDOV SGSH TEPSIN CCDC40 C1QTNF1 NPLOC4 CARD14 SLC38A10 CHMP6 BAIAP2 CBX2 TBC1D16 RNF213 NDUFAF8 TIMP2 USP36 EIF4A3 TSPAN10 LGALS3BP CBX4 ENGASE CEP131 NPTX1 CYTH1 CBX8 OXLD1 ACTG1 FAAP100
Column: peerj-12-17616-s013.pdf-293-PGS1

Genes (35): P4HB CYBC1 MRPL12 DCXR PCYT2 ALYREF GPS1 CCDC57 NPB HGS DUS1L FOXK2 ANAPC11 CENPX WDR45B MAFG NARF FN3K FASN CSNK1D HEXD FN3KRP LRRC45 SLC25A10 SIRT7 ASPSCR1 RFNG ARHGDIA PYCR1 RAC3 MCRIP1 RAB40B ARL16 SLC16A3 OGFOD3
Column: peerj-12-17616-s013.pdf-294-CCDC137

Genes (27): TYMS COLEC12 NDC80 ANKRD12 TWSG1 NDUFV2 CLUL1 THOC1 EPB41L3 PTPRM SMCHD1 ZBTB14 RAB12 TGIF1 METRNL MYOM1 MYL12A EMILIN2 MTCL1 LPIN2 MYL12B QTGAL USP14 METTL4 ENOSF1 YES1 LAMA1
Column: peerj-12-17616-s013.pdf-295-TBCD

Genes (35): AFG3L2 GREB1L GNAL SPIRE1 MPPE1 RNMT MIB1 CTAGE1 CABLES1 PTPN2 RBBP8 SLC35D4 NAPG SNRPD1 PPP4R1 ESCO1 TUBB6 PSMG2 ROCK1 IMPA2 CEP76 RAB31 RIOK3 PRELID3A ZNF519 PIEZO2 GATA6 ABHD3 CHMP1B CEP192 VAPA MIMS1 SEH1L LDLRAD4 RMC1
Column: peerj-12-17616-s013.pdf-296-RALBP1

Genes (35): C18orf21 INO80C FHOD3 TAF4B TPGS2 SS18 KIAA1328 SLC39A6 CDH2 B4GALT6 RNF138 GALNT1 AQP4 KCTD1 TRAPPC8 ZNF24 ZNF521 ZSCAN30 GAREM1 DSG2 DTNA RPRD1A ASXL3 IMPACT TTC39C ZNF397 PIK3C3 DSC2 ELP2 CABYR OSBPL1A SETBP1 DSC3 MAPRE2 MOCOS
Column: peerj-12-17616-s013.pdf-297-NPC1

Genes (37): TXNL1 MYO5B SMAD7 SIGLEC15 CXXC1 POLI SMAD2 ACAA2 WDR7 SKA1 RAB27B PIAS2 MBD1 IER3IP1 ATP8B1 ATP5F1A NARS1 MEX3C PSTPIP2 LIPG DYM CTIF EPG5 TCF4 MBD2 ELAC1 FECH HAUS1 C18orf32 RPL17 CCDC68 HDHD2 SMAD4 ARK2N KATNAL2 C18orf54 ME2
Column: peerj-12-17616-s013.pdf-298-SLC14A1

Genes (34): VPS4B PMAIP1 KDSR PIGN MALT1 RTTN SOCS6 PHLPP1 HMSD CD226 BCL2 SEC11C SERPINB7 RNF152 ZCCHC2 CNDP2 ZNF516 SERPINB8 ALPK2 RELCH ZNF532 DOK6 LMAN1 SERPINB2 PTGR3 TIMM21 TSHZ1 GRP DSEL CCDC102B TMX3 CCBE1 CYB5A ZNF407
Column: peerj-12-17616-s013.pdf-299-NEDD4L

Genes (37): TRIB3 HSBP1L1 C20orf96 IDH3B PTPRA ZNF343 ATP9B STK35 RBCK1 FKBP1A NSFL1C PCED1A RBFA PSMF1 ZCCHC3 TXNL4A SLC66A2 SIRPB1 PARD6G VPS16 CPXM1 NOP56 EBF4 CSNK2A1 SNRPB ADNP2 SNPH CTDP1 KCNG2 TBC1D20 FAM110A SIRPA NFATC1 SDCBP2 NRSN2 SOX12 MBP
Column: peerj-12-17616-s013.pdf-300-ZNF236

Genes (37): SMOX DNAAF9 CDS2 DDRGK1 PLCB4 TMX4 OXT LZTS3 ADAM33 LRRN4 MCM8 PANK2 PCNA RASSF2 ATRN ADRA1D CRLS1 TRMT6 AP5S1 ANKEF1 CENPB PRNP SLC4A11 ITPA FERMT1 FASTKD5 SLC23A2 GPCPD1 MAVS SHLD1 ADISSP UBOX5 CDC25B RNF24 PLCB1 SNAP25 TMEM230
Column: peerj-12-17616-s013.pdf-301-MRPS26

Genes (37): BTBD3 JAG1 SNX5 DTD1 KIF16B NAPB SMIM26 GZF1 DSTN TASP1 NDUFAF5 XRN2 CRNKL1 PET117 RRBP1 SNRPB2 RIN2 NXT1 ZNF133 SLX4IP SEC23B FLRT3 SYNDIG1 SEL1L2 BFSP1 POLR3F SPTLC3 CST1 RBBP9 KIZ SLC24A3 DZANK1 KAT14 ESF1 CST3 MGME1 NAA20
Column: peerj-12-17616-s013.pdf-302-MKKS

Genes (37): TM9SF4 ASIP FOXS1 TPX2 NECAB3 BCL2L1 E2F1 CHMP4B ACTL10 ABHD12 COMMD7 ASXL1 ID1 PYGB PLAGL2 GINS1 HCK KIF3B AHCY CBFA2T2 SNTA1 ZNF341 ITCH PXMP4 DYNLRB1 DNMT3B EIF2S2 POFUT1 NANP MAPRE1 NOL4L ZNF337 HM13 NINL ENTPD6 RALY PDRG1
Column: peerj-12-17616-s013.pdf-303-APMAP

Genes (40): PHF20 CPNE1 DLGAP4 RBL1 PIGU PROCR TP53INP2 SCAND1 GSS RBM39 DSN1 ROMO1 MANBAL NCOA6 EPB41L1 GDF5 AAR2 MMP24OS MYL9 RBM12 RAB5IF ERGIC3 EDEM2 MTCL2 CEP250 SRC SAMHD1 RPN2 NFS1 NDRG3 TGIF2 UQCC1 MMP24 GGT7 SPAG4 ACSS2 MROH8 TRPC4AP EIF6 CNBD2
Column: peerj-12-17616-s013.pdf-304-AP1LC3

Genes (38): LPIN3 YWHAB PIGT RPRD1B MAFB VSTM2L TOP1 SDC4 TTI1 TOMM34 IFT52 PABPC1L JPH2 OSER1 ZHX3 TGM2 CHD6 PKIG MYBL2 EMILIN3 SYS1 TTPAL NNAT SACK1D FITM2 SRSF6 ACTR5 RALGAPB KIAA1755 PLCG1 DHX35 L3MBTL1 TOX2 CTNNBL1 ADA KCNS1 STK4 SERINC3
Column: peerj-12-17616-s013.pdf-305-BLCAP

Genes (37): SLC13A3 ZNF335 SULF2 PLTP ACOT8 SLC12A5 ZMYND8 SNAI1 SLC2A10 ZNFX1 ARFGEF2 ZNF334 SLC35H1 CTSA DNTTIP1 UBE2C NCOA5 B4GALT5 PEDS1 ZSWIM1 CSE1L NCOA3 RNF114 SPATA2 NEURL2 PCIF1 SNX21 PTGIS SLC9A8 DDX27 ZSWIM3 TP53RK STAU1 ELMO2 UBE2V1 PREX1 CD40
Column: peerj-12-17616-s013.pdf-306-WFDC3

Genes (37): DOK5 ZNF217 PPP1R3D PMEPA1 ATP9A VAPB FAM209B BCAS4 ZBP1 STX16 ADNP KCNG1 CSTF1 ATP5F1E GNAS RBM38 PTPN1 APCDD1L PFDN4 RTF2 RAE1 ZFP64 MIMS2 AURKA FAM217B NPEPL1 PARD6B CTSZ CDH4 RAB22A NELFCD CASS4 NFATC2 MOCS3 TSHZ2 PRELID3B DPM1
Column: peerj-12-17616-s013.pdf-307-CEBPB

Genes (35): GMEB2 YTHDF1 SLCO4A1 DNAJC5 STMN3 OSBPL2 ZNF512B OGFR ARFGAP1 ZBTB46 PPDPF HELZ2 SS18L1 TPD52L2 PRPF6 CABLES2 DIDO1 SLC2A4RG NTSR1 UCKL1 TCFL5 COL9A3 PSMA7 RPS21 SAMD10 LAMA5 SLC17A9 MTG2 ARFRP1 GID8 EEF1A2 LSM14B ADRM1 MRGBP ZGPAT
Column: peerj-12-17616-s013.pdf-308-TAF4

Genes (37): CDC34 POLR2E PTBP1 PALM AZU1 HCN2 STK11 SBNO2 CIRBP PLPP2 MED16 CNN2 RNF126 GPX4 POLRMT MIDN ELANE CFD GRIN3B TPGS1 FGF22 KISS1R CBARP C2CD4C OPRL1 ARID3A FSTL3 PRTN3 TMEM259 ATP5F1D R3HDM4 PCMTD2 BSG ABCA7 RGS19 MIER2 WDR18
Column: peerj-12-17616-s013.pdf-309-TCEA2

Genes (36): ABHD17A REXO1 OAZ1 PCSK4 LSM7 UQCR11 IZUMO4 KLF16 GADD45B TCF3 DOT1L AP3D1 LMNB2 SF3A2 RPS15 TIMM13 MKNK2 MBD3 PLEKHJ1 GAMT REEP6 ADAT3 NDUFS7 ATP8B3 DAZAP1 FAM174C MEX3D CSNK1G2 BTBD2 C19orf25 SCAMP4 MOB3A TMPRSS9 GNG7 SPPL2B APC2
Column: peerj-12-17616-s013.pdf-310-CIRBP-AS

Genes (38): DPP9 DAPK3 MPND GNA11 NFIC HMG20B CACTIN ZNF77 ZBTB7A CHAF1A UBXN6 SLC39A3 MRPL54 THOP1 SIRT6 STAP2 PIP5K1C HDGFL2 EEF2 TBXA2R MFSD12 FEM1A EBI3 SH3GL1 FZR1 ZNF554 NCLN YJU2 SGTA DOHH PIAS4 MAP2K2 MYDGF TLE5 APBA3 ZNF555 PLIN5 FSD1
Column: peerj-12-17616-s013.pdf-311-DIRAS1

Genes (38): RFX2 SLC25A23 C3 MCOLN1 TINCR CLPP SAFB2 RPL36 XAB2 ZNF557 PLIN3 VMAC MICOS13 RANBP3 DUS3L PEX11G TRIP10 ALKBH7 NDUFA11 PRR22 ZNF358 LONP1 CAPS TNFSF9 INSR PSPN HSD11B1L PET100 PTPRS GPR108 MLLT1 GTF2F1 KDM4B PNPLA6 KHSRP TNFSF14 SAFB UHRF1
Column: peerj-12-17616-s013.pdf-312-TICAM1

Genes (37): TIMM44 ZNF562 ZNF317 ZNF846 UBL5 ANGPTL4 TRAPPC5 ZNF561 NDUFA7 EVI5L ZNF558 RAB11B ZNF426 CERS4 ZNF266 ZNF559 FBXL12 PIN1 SHFL ZNF414 TGFBR3L MAP2K7 CTXN1 OLFM2 HNRNPM MYO1F SNAPC2 COL5A3 ZNF699 ELAVL1 PRR36 ZNF121 LRRC8E PPAN CD320 RPS28 P2RY11
Column: peerj-12-17616-s013.pdf-313-STXBP2

Genes (39): DNM2 ICAM5 ICAM4 QTRT1 EPOR SWSAP1 ICAM3 SMARCA4 ILF3 KANK2 ATG4D AP1M2 RAVER1 TMED1 TMEM205 PDE4A CCDC159 PRKCSH DOCK6 MRPL4 ODAD3 LDLR RAB3D FDX2 TIMM29 SPC24 S1PR5 CDKN2D PLPPR2 TYK2 ICAM1 S1PR2 KEAP1 CDC37 CARM1 KRI1 YIPF2 DNMT1 SLC44A2
Column: peerj-12-17616-s013.pdf-314-EIF3G

Genes (38): ACP5 GET3 ZNF709 ZNF440 ZNF564 ZNF791 ZNF443 SYCE2 ZNF439 HOOK2 DNASE2 MAN2B1 ZNF442 WDR83OS JUNB ZNF823 ZNF844 TNPO2 DHPS ZNF627 ZNF441 WDR83 ZNF433 ZNF625 TRIR ZNF700 ZNF563 PRDX2 GCDH ELOF1 ZNF799 FBXW9 ZNF69 ECSIT ZNF136 CNN1 ZNF44 ZNF653
Column: peerj-12-17616-s013.pdf-315-ELAVL3

Genes (37): DCAF15 OR7A17 ADGRL1 NDUFB7 PTGER1 NANOS3 MRI1 TECR ZSWIM4 BRME1 IL27RA CC2D1A C19orf53 LYL1 NACC1 TRMT1 SAMD1 PODNL1 SYDE1 RAD23A PRKACA PALM3 DDX39A ZNF333 ASF1B STX10 RFX1 ADGRE5 CACNA1A NFIX DNAJB1 YJU2B MISP3 PKN1 CALR GIPC1 IER2
Column: peerj-12-17616-s013.pdf-316-FARSA

Genes (35): MRPL34 OCEL1 ANKLE1 FAM32A HAUS8 NOTCH3 ABHD8 SIN3B KLF2 USE1 MVB12A TMEM38A BABAM1 RAB8A MYO9B AP1M1 SLC35E1 DDA1 F2RL3 MED26 GTPBP3 CPAMD8 NR2F6 EPS15L1 WIZ SMIM7 CHERP AKAP8 BST2 AKAP8L BRD4 ANO8 SLC27A1 TPM4 C19orf44
Column: peerj-12-17616-s013.pdf-317-ILVBL

Genes (37): COPE REX1BD PGLS MAST3 UBA52 FCHO1 PIK3R2 ARRDC2 TMEM59L MPV17L2 DDX49 RPL18A CRTC1 UPF1 MAP1S PGPEP1 HOMER3 GDF15 SSBP4 ARMC6 COMP IQCN CERS1 LSM4 RAB3A IFI30 FKBP8 ELL KXD1 CRLF1 KLHL26 JUND SLC25A42 ISYNA1 CCDC124 SUGP2 JAK3
Column: peerj-12-17616-s013.pdf-318-AC010618

Genes (39): ZNF43 ZNF100 ZNF714 ZNF492 SUGP1 ZNF257 ZNF737 ZNF724 ZNF66 TM6SF2 LPAR2 ZNF738 ZNF506 ZNF93 ZNF429 ZNF682 GATAD2A RFXANK ZNF430 ZNF14 ZNF486 ZNF91 GMIP NR2C2AP NDUFA13 ZNF431 ZNF493 ZNF253 ZNF85 ZNF626 ZNF676 ZNF708 ZNF101 ZNF675 ZNF90 MAU2 ZNF730 YJEFN3 ATP13A1
Column: peerj-12-17616-s013.pdf-319-BORCS8

Genes (33): ANKRD27 TSHZ3 CCNE1 PEPD ZNF181 RHPN2 POP4 SCN1B PLEKHF1 PDCD5 PDCD2L UBA2 NUDT19 WTIP FAAP24 ZNF599 ZNF507 ZNF726 LRP3 GPI CEP89 DPY19L3 LSM14A URI1 CEBPG ZNF302 ZNF254 UQCRFS1 ZNF30 GARRE1 C19orf12 KCTD15 GPATCH1
Column: peerj-12-17616-s013.pdf-320-ZNF681

Genes (36): ZFP14 ZNF146 SDHAF1 U2AF1L4 USF2 COX7A1 COX6B1 POLR2I KMT2B NFKBID TBCB TMEM147 TYROBP PROSER3 CAPNS1 FXYD5 APLP1 LSR THAP8 LRFN3 WDR62 ZNF565 RBM42 HCST ZNF566 SBSN PSENEN ZNF260 DMKN ZFP82 CLIP3 HSPB6 ZNF529 ALKBH6 HAUS5 ETV2
Column: peerj-12-17616-s013.pdf-321-FXYD1

Genes (35): ZNF382 ZNF383 RINL ECH1 TSLIG3C ZNF573 ZNF585B ZNF793 ACTN4 ZNF569 KCNK6 EIF3K ZNF570 SIPA1L3 ZNF850 SIRT2 ZNF420 DPF1 PSMD8 PPP1R14A ZNF790 ZNF829 GGN ZNF461 ZFP30 ZNF571 ZNF875 ZNF568 SPINT2 HNRNPL CAPN12 ZNF585A ZNF567 YIF1B SPRED3
Column: peerj-12-17616-s013.pdf-322-NF529-AS

Genes (42): FBXO27 RPS16 ZNF780A PLEKHG2 ZNF546 C19orf47 SUPT5H SAMD4B SHKBP1 PAK4 SNRPA CYP2A7 DLL3 AKT2 EGLN2 PLD3 FBXO17 CCER2 ACTMAP SARS2 PAF1 LTBP4 MAP3K10 BLVRB MED29 TIMM50 EID2B FBL COQ8B MRPS12 SPTBN4 NUMBL CCNP EID2 SERTAD1 ZNF780B GMFG DYRK1B PSMC4 ITPKC ZFP36 SERTAD3
Column: peerj-12-17616-s013.pdf-323-NFKBIB

Genes (36): RABAC1 MEGF8 TGFB1 RPS19 ETHE1 ZNF283 CD79A ZNF574 ZNF576 ZNF428 B3GNT8 B9D2 ZNF404 ZNF575 XRCC1 TMEM91 PLAUR CCDC97 LIPE ERF IRGQ EXOSC5 DMAC2 ARHGEF1 GSK3A SMG9 CADM4 PHLDB3 PRR19 POU2F2 DEDD2 CNFN ZNF526 ZNF45 CIC PSG5
Column: peerj-12-17616-s013.pdf-324-AXL

Genes (38): CLPTM1 ZNF225 BLOC1S3 POLR1G ZNF226 ERCC1 PPM1N CLASRP ZNF234 ZNF180 GEMIN7 CBLC ZNF155 RELB BCL3 ZNF222 PPP1R13L ZNF112 APOE ZNF230 ZNF285 ZNF224 ERCC2 NECTIN2 ZNF223 TOMM40 RTN2 ZNF233 PVR FOSB ZNF296 APOC1 ZNF227 VASP ZNF229 PPP1R37 MARK4 BCAM
Column: peerj-12-17616-s013.pdf-325-ZNF221

Genes (37): IRF2BP1 MEIS3 ZC3H4 NPAS1 PNMA8B FKRP SNRPD2 CCDC8 PPP5C CALM3 EML2 NAPA C5AR1 CCDC61 PRKD2 HIF3A KPTN SIX5 AP2S1 BICRA DHX34 CCDC9 BBC3 SAE1 INAFM1 FBXO46 QPCTL SLC1A5 DMPK DMWD SYMPK STRN4 DACT3 MYPOP C5AR2 PTGIR TMEM160
Column: peerj-12-17616-s013.pdf-326-OPA3

Genes (38): TEAD2 ZSWIM9 DBP GYS1 CYTH2 FLT3LG FUT1 CA11 PIH1D1 LIN7B PPP1R15A KCNJ14 NUCB1 CARD8 TRPM4 PLEKHA4 FUT2 NTF4 PPFIA3 NOP53 LIG1 RPL18 PLA2G4C KDELR1 GRIN2D SPHK2 TMEM143 C19orf73 FTL EMP3 RUVBL2 RASIP1 HSD17B14 BCAT2 SNRNP70 MAMSTR GRWD1 BAX
Column: peerj-12-17616-s013.pdf-327-EHD2

Genes (40): NOSIP RPS11 POLD1 PRMT1 VRK3 SYT3 BCL2L12 FUZ CLEC11A NUP62 JOSD2 VSIG10L PTOV1 ZNF473 ZNF175 NR1H2 MED25 AKT1S1 PRRG2 IGLON5 AP2A1 C19orf81 ADM5 PRR12 ETFB KCNC3 CTU1 RRAS TBC1D17 SPACA6 IRF3 SCAF1 FCGRT PNKP ATF5 RCN3 IL4I1 GARIN5A CPT1C EMC10
Column: peerj-12-17616-s013.pdf-328-RPL13A

Genes (40): ZNF765 ZNF577 ZNF468 ZNF83 ZNF525 MYADM ZNF528 ZNF649 ZNF28 ZNF616 ZNF610 ZNF331 ZNF611 ZNF350 ZNF432 PPP2R1A ZNF347 CACNG8 FPR3 ZNF615 ZNF808 ZNF880 ZNF160 ZNF613 ZNF578 ZNF665 ZNF480 FPR1 ZNF766 ZNF415 ZNF701 ZNF845 ZNF888 ZNF614 ZNF600 ZNF677 ZNF841 CACNG7 ZNF761 ZNF836
Column: peerj-12-17616-s013.pdf-329-HAS1

Genes (40): PRPF31 BRSK1 GARIN5B CDC42EP5 PPP1R12C ZNF784 SSC5D LENG8 ZNF524 CNOT3 NDUFA3 LENG1 PPP6R1 ISOC2 TMC4 ZNF865 KMT5C RDH13 EPS8L1 TNNT1 LENG9 COX6B2 PTPRH HSPBP1 ZNF580 TSEN34 IL11 TMEM238 UBE2S ZNF579 FIZ1 TFPT DNAAF3 MBOAT7 SYT5 NAT14 TMEM190 RPS9 RPL28 ZNF628
Column: peerj-12-17616-s013.pdf-330-OSCAR

Genes (33): ZNF582 PEG3 ZNF772 TRAPPC2 ZNF773 ZNF264 ZNF805 ZNF134 ZNF304 ZNF471 ZNF460 ZNF71 U2AF2 ZNF416 ZNF419 ZNF551 ZNF530 ZNF787 CCDC106 ZIK1 ZSCAN5A ZNF583 ZNF749 ZNF470 ZNF549 ZNF543 ZNF550 EPN1 ZNF548 ZNF211 ZNF444 ZNF667 ZFP28
Column: peerj-12-17616-s013.pdf-331-ZNF581

Genes (35): ZNF446 ZNF584 UBE2M ZNF544 ZNF329 ZBTB45 MZF1 ZNF587 USP9Y SLC27A5 ZNF417 C19orf18 ZNF418 ZNF606 ZNF274 ZFY ZNF587B ZNF814 RPS5 NLGN4Y ZNF324 ZNF135 TRIM28 ZNF8 CHMP2A UTY ZNF552 ZNF837 ERVK3-1 ZNF256 RPS4Y1 ZSCAN18 DDX3Y A1BG ZNF776
Column: peerj-12-17616-s013.pdf-332-ZNF154

Genes (37): ATP6V1E1 CLDN5 CLTCL1 COMT BCL2L13 USP18 ADA2 ZNF74 MICAL3 SCARF2 BID GNB1L ESS2 HIRA CDC45 HDHD5 SLC25A1 RANBP1 TANGO2 ARVCF EIF1AY RTL10 KLHL22 DGCR6L DGCR8 TRMT2A MRPL40 UFD1 DGCR2 IL17RA RTN4R C22orf39 PEX26 ZDHHC8 MED15 KDM5D TXNRD2
Column: peerj-12-17616-s013.pdf-333-TTTY14

Genes (34): CHCHD10 SNAP29 P2RX6 SLC7A4 ZNF70 ZNF280B RIMBP3C THAP7 LZTR1 CRKL MIF PPIL2 SMARCB1 CABIN1 YDJC YPEL1 MAPK1 RAB36 DERL3 HIC2 UBE2L3 SLC2A11 VPREB3 C22orf15 PPM1F TOP3B IGLL1 GNAZ SDF2L1 GSTT2B BCR GGT5 DDT MMP11
Column: peerj-12-17616-s013.pdf-334-PI4KA

Genes (34): ZMAT5 TTC28 RASL10A NF2 UQCR10 SRRD HPS4 ASCC2 GAS2L1 SNRPD3 MTMR3 TPST2 TFIP11 THOC5 ASPHD2 KREMEN1 NIPSNAP1 RHBDD3 MN1 PITPNB EWSR1 CRYBB2 CCDC117 NEFH XBP1 LRRC75B CHEK2 KIAA1671 ZNRF3 GRK3 GGT1 GUCD1 AP1B1 HSCB
Column: peerj-12-17616-s013.pdf-335-SPECC1L

Genes (38): MTFP1 LARGE1 PRR14L RTCB DRG1 LIF PIK3IP1 RASD2 RNF215 TOM1 CCDC157 DEPDC5 PISD PES1 MORC2 CASTOR1 TIMP3 OSM SMTN SEC14L2 LIMK2 YWHAH HMGXB4 DUSP18 FBXO7 APOL6 SF3A1 TCN2 RBFOX2 SELENOM RNF185 HMOX1 INPP5J SFI1 SLC35E4 PATZ1 TBC1D10A MCM5
Column: peerj-12-17616-s013.pdf-336-AC003681

Genes (39): APOL3 ANKRD54 DMC1 TRIOBP FAM227A IFT27 EIF3D FOXRED2 POLR2F SLC16A8 MICALL1 DDX17 NOL12 CDC42EP1 C22orf23 TOMM22 APOL2 MFNG EIF3L KCTD17 CARD10 GGA1 APOL4 MPST TST CSNK1E C1QTNF6 KDELR3 CBY1 APOL1 MAFF TXN2 MYH9 GCAT PICK1 RAC2 H1-0 LGALS1 SH3BP1
Column: peerj-12-17616-s013.pdf-337-Z82217_1

Genes (34): MCHR1 POLR3H PHF5A DNAL4 MRTFA SGSM3 CSDC2 TEF SUN2 SYNGR1 RBX1 TAB1 CBX6 GTPBP1 ADSL ZC3H7B PMM1 MIEF1 SLC25A17 ST13 ATF4 RPL3 DESI1 ACO2 NPTXR RANGAP1 L3MBTL2 RPS19BP1 TOB2 TNRC6B CHADL CBX7 EP300 XPNPEP3
Column: peerj-12-17616-s013.pdf-338-JOSD1

Genes (35): SERHL2 TTLL12 RTL6 SREBF2 SMDT1 SMC1B ARFGAP3 TTLL1 SNU13 CCDC134 TSPO PACSIN2 NUP50 RIBC2 MEI1 PARVG FBLN1 NAGA PARVB TCF20 MCAT POLDIP3 ARHGAP8 A4GALT RRP7A SAMM50 PRR5 NDUFA6 PNPLA3 SIRAL2 CYB5R3 PHETA2 SHISAL1 KIAA0930 CENPM
Column: peerj-12-17616-s013.pdf-339-XRCC6

Genes (31): LMF2 ZBED4 ALG12 GRAMD4 BRD1 TRMU PPARA PIM3 CDPF1 SBF1 TUBGCP6 TRABD CIMAP1B WNT7B PPP6R2 MOV10L1 ADM2 TYMP TBC1D22A SELENOO MAPK11 PANX2 TTC38 NCAPH2 HDAC10 PLXNB2 TAFA5 CRELD2 MAPK12 CERK GTSE1
Column: peerj-12-17616-s013.pdf-340-ATXN10

Genes (26): NRIP1 USP25 LOC102724023 C21orf91 CXADR RWDD2B MAPK8IP2 MRPL39 HEMK2 LTN1 ARSA USP16 HSPA13 GABPA CYYR1 ATP5PF APP JAM2 SHANK3 ADAMTS5 RABL2B ADAMTS1 NCAM2 BTG3 SAMSN1 CHKB
Column: peerj-12-17616-s013.pdf-341-KLHDC7B

Genes (31): MRPS6 ATP5PO CBR1 CBR3 SOD1 SCAF4 MORC3 TIAM1 SETD4 URB1 OLIG2 BACH1 IL10RB EVA1C RUNX1 IFNGR2 TMEM50B SYNJ1 DONSON ITSN1 CFAP298 CRYZL1 IFNAR1 DOP1B PAXBP1 RCAN1 MIS18A GART SON SLC5A3 IFNAR2
Column: peerj-12-17616-s013.pdf-342-CCT8

Genes (38): ABCG1 ZBTB21 ETS2 DYRK1A HLCS MX2 PWP2 GET1 LCA5L PIGP SIK1 VPS26C BACE2 HSF2BP GATD3 PKNOX1 NDUFV3 MX1 PRDM15 AGPAT3 WDR4 TRAPPC10 SH3BGR HMGN1 U2AF1 B3GALT5 BRWD1 TTC3 PDXK CBS KCNJ15 SLC37A1 RRP1 RRP1B SIM2 CSTB PSMG1 C2CD2
Column: peerj-12-17616-s013.pdf-343-CHAF1B

Genes (35): SPATC1L SLX9 MT-ND3 SLC19A1 DIP2A COL18A1 MT-ND2 PRMT2 ADARB1 UBE2G2 YBEY CFAP410 PTTG1IP SUMO3 PCNT MT-ND5 LRRC3 COL6A1 MT-ATP8 MT-CO1 FTCD COL6A2 LSS C21orf58 MT-CO2 ITGB2 MT-ND4 POFUT2 MT-ATP6 MT-CO3 MT-ND1 MT-ND6 MT-CYB MCM3AP MT-ND4L
Column: peerj-12-17616-s013.pdf-344-PFKL

Paper: PMC11216188 (part 5 of 5)
